Paper: PMC10219549
Source: Rummagene, which extracts columns of genes from supplementary tables. Genes are given as human symbols even where the study used another organism, and not in the table's order.

Column: jof-09-00563.nxml--ID
Caption: chose to validate and discuss genes related to the immune response and other functions (**Table 2**)  Validated genes involved in immune response and other functions of the biological processes categoryImmune responseIDCRLF2CCL24CSF1CXCL3CXCL1CXCL8IL32CXCL2CD1DFCGBPOther functionsMMP10Protein metabolismANKRD1Regulation of nucleobase, nucleoside, nucleotide and nucleic acid metabolismSLC43A2TransportS1PR1Cell communicationSignal transductionTLR8Innate immune responseTLR7Cell communicationSignal transduction
Genes (19): FCGBP, CCL24, NTS, CRLF2, SLC43A2, ANKRD1, HIVEP2, BBOX1, LIF, P2RY12, PDE7B, GREM1, EBF1, CSF1, MMRN2, NLRP12, HPSE, S1PR1, MMP10

Column: jof-09-00563.nxml--Biological_Processes
Genes (17): CXCL1, CXCL8, FCGBP, TLR8, CSF1, CCL24, CXCL3, IL32, S1PR1, CXCL2, TLR7, ANKRD1, MMP10, CD1D, SLC43A2, ID1, CRLF2
